Paper: PMC10729172
Gene lists read by software from the paper's tables and supplementary files (Rummagene). Names were converted to human gene symbols, whatever the organism studied; row order is not kept.

Column: bmjophth-2023-001346.nxml--Cytokine_biomarkers
Caption: significant effect of freeze-thaw cycles among the eight independent samples included in this analysis (**table 3**)  Summary statistical analysis for freeze thaw cycles for each of the cytokine analytesEotaxinFGFG-CSFGM-CSFIFN-γIL-1bIL-1raIL-2IL-4IL-5IL-6IL-7IL-8IL-9IL-10IL-12IL-13IL-15IL-17IP-10MCP-1MIP-1aMIP-1bPDGF-bbRANTESTNF-αVEGF
Genes (15): IL6 IL15 IL17A IL9 IL2 CXCL10 IL10 IL1RN CCL2 IL4 IL7 IL5 CCL5 IL13 VEGFA
